Source: Rummagene, which extracts columns of genes from supplementary tables. Genes are given as human symbols even where the study used another organism, and not in the table's order.

Genes (5): IL2, IL4, IL6, IL5, IL3
Column: 41419_2018_Article_634.nxml--Unnamed_0
Caption: that the SIPS treatment strongly regulated the levels of 15 cytokines in the spleen (Fig.**3**)  The effects of SIPS on interleukins of CTX-injected mice with hematopoietic dysfunctionSerumIL-2IL-3IL-4IL-5IL-6Spleen

Paper: PMC5962553
